Paper: PMC1405822
Source: Rummagene, which extracts columns of genes from supplementary tables. Genes are given as human symbols even where the study used another organism, and not in the table's order.

Column: gkl068.nxml--Gene_symbol
Caption: all downregulated genes (Figure 3). These genes can be classified into four functional categories (**Table 3**)  Downregulated predicted targets after miR-124 transfection for 16 hCD164GAS2L1SLC16A1LAMC1ACAA2SUCLG2ATP6V0EVAMP3
Genes (8): ACAA2 ATP6V0E1 CD164 GAS2L1 LAMC1 SLC16A1 SUCLG2 VAMP3
